Source: Rummagene, which extracts columns of genes from supplementary tables. Genes are given as human symbols even where the study used another organism, and not in the table's order.

Genes (8): ATF4, EGFR, ERO1A, ERO1B, GAPDH, LAMC2, LOXL2, PLOD2
Column: 41698_2024_Article_736.nxml-Table_1-Antigen

Paper: PMC11535241
